Paper: PMC2735263
Gene lists read by software from the paper's tables and supplementary files (Rummagene). Names were converted to human gene symbols, whatever the organism studied; row order is not kept.

Column: v1.xml-Table_1-Gene
Genes (38): MAPK1, CLNS1A, STAT3, RPS6KA1, BAG3, UFD1, SASH1, NELFE, RPLP1, PCBP1, PDIA6, MARCKS, ARHGAP17, AKT1S1, NIBAN2, CTTN, HDGF, DBNL, ZYX, TPR, SMC4, PAK4, PPP6R3, MAPK14, GTPBP1, VIM, EIF4B, PPFIBP1, YWHAZ, MAPK3, STMN1, STK10, GSK3B, PCBP2, KANK1, HNRNPK, NEDD4L, PPP1R2
